Paper: PMC11217446 (part 1 of 6)
Gene lists read by software from the paper's tables and supplementary files (Rummagene). Names were converted to human gene symbols, whatever the organism studied; row order is not kept.

Column: 41467_2024_49673_MOESM1_ESM.pdf-1-120SMARCA4_120
Genes (5): NCOR1, PIK3CA, KEAP1, KRAS, TP53

Column: 41467_2024_49673_MOESM2_ESM.xlsx-chemoresistance_genes-A549_5-fluorouracil
Genes (24): MECR, SIPA1L3, PALB2, RSKR, CNOT10, ADGRV1, HEATR3, ANXA8L1, KLC3, CCND2, TP53, GIMAP2, LHFPL7, TFB2M, ARPC4, IFT22, LURAP1L, CD3G, SLC6A17, RACK1, HSDL2, VCX, SIGMAR1, CEP104

Column: 41467_2024_49673_MOESM2_ESM.xlsx-chemoresistance_genes-A549_adriamycin
Genes (25): DDX50, FAM43B, TOR1AIP1, LYPD5, MYOD1, PATE4, SERBP1, PLPPR5, TMEFF2, DRAM1, AK2, TP53, SIT1, OR12D2, LYRM7, SS18, CUL5, ZMYM3, SRY, HDAC1, MRPS5, S1PR2, SMARCB1, POTEI, NBN

Column: 41467_2024_49673_MOESM2_ESM.xlsx-chemoresistance_genes-A549_cisplatin
Genes (31): KCNH3, TASP1, OR2J2, IFT22, ITGAX, BCORL1, OR5L2, CCND2, TAGLN3, ARHGAP25, PRR5L, GLRB, CRIM1, P2RY6, IFIH1, DDX28, RACK1, GABRP, TRIM25, SIGLEC9, MSH2, PDLIM7, ZBTB11, NSMAF, OR4F15, CRYGD, MRPS5, IGFALS, WAC, KATNB1, PIK3IP1

Column: 41467_2024_49673_MOESM2_ESM.xlsx-chemoresistance_genes-A549_docetaxel
Genes (29): FHIP2B, OR8K5, SIM2, STPG2, CCDC86, IL13RA1, PA2G4, FKBP11, SGCZ, OR9K2, COL24A1, RNF19B, PPFIA1, SMARCB1, CLK3, NAT9, KIAA1217, KCNG2, ZNF627, PATE4, TULP4, PLXNC1, NPIPB3, HECTD2, TREX2, CXCR5, GOLGA8N, SPATA31A7, CLEC7A

Column: 41467_2024_49673_MOESM2_ESM.xlsx-chemoresistance_genes-A549_paclitaxel
Genes (104): SLFN11, ATP6V1G3, CC2D1B, ZXDA, SAMD8, ATPAF1, OR51A7, APBB3, SLC16A5, TCHH, ZMYM3, LYPD5, ACAP2, DLG2, MARK4, INO80D, NF2, AAK1, STEAP3, MMP15, PHLDA2, GPR62, PCDHA8, HAVCR1, HERC3, GRIN3B, WFDC6, AGMAT, TMEM200C, CLIC4, RBMY1B, FAM167B, CSH1, GMNN, XPC, MYOT, TM9SF3, RALGAPB, MLST8, MACROD2, SLC66A2, CUL1, TEKT3, RDH8, P4HA1, FAM111B, TYMP, ZNF256, APOM, SOCS3, PPP4R3A, HPS5, SCGB3A1, PLGRKT, KCNJ15, ADAM8, TAF5L, EVPLL, GCG, RBM11, FAM178B, EDDM3A, DAGLB, DDT, ARHGAP26, PML, TMEM242, MPLKIP, TP53, FEM1B, STAP2, SLC27A2, FDX1, USP28, CDKL2, MORN4, BTBD8, ST14, MT1H, TMEM263, SYT9, NEK2, DCAF6, EWSR1, ARAF, SUMO4, C2CD4B, EFCAB14, CHPF, LHFPL6, S1PR5, SOWAHD, OR2J2, CLDN7, RNF225, GOLGA8N, HOXD3, UTS2, OR7D2, HPS3, GOLGA6L2, OLIG1, SYT6, CDY1B

Column: 41467_2024_49673_MOESM2_ESM.xlsx-chemoresistance_genes-DLD1_5-fluorouracil
Genes (23): MAGEB5, IRF2BP2, POU1F1, ZNF26, MRPL22, SAXO2, MOCS2, THAP6, CHST9, RANBP2, SCRG1, DMAC1, PMP22, SLC31A1, IFNL4, TMLHE, TBX22, PLXNB3, GKAP1, WFDC11, TECR, AEBP2, NOAZFP

Column: 41467_2024_49673_MOESM2_ESM.xlsx-chemoresistance_genes-DLD1_irinotecan
Genes (101): PWP1, MRPL14, MYC, MRPS24, MPPE1, ENY2, MRPS34, NRGN, MRPL44, TAF1C, TRPC4AP, UFL1, MRPL18, ACP2, SYCP1, KEAP1, PGS1, TRRAP, CCDC86, EEF1G, ZNF705B, CTNNB1, TEX10, PAFAH1B1, ANAPC2, MRPL37, AARS2, CCER2, CDC123, DDX28, MTG2, SOS1, CCDC87, PALMD, WTIP, SLC25A3, TRPM1, PKMYT1, MED26, AFAP1L2, MRPL16, BEND3, CORO1A, DDX51, SDHA, CORO7, MED12, COX15, TBL3, TFB1M, EGFR, COX19, UBAP1, PELO, WDR3, HUS1, MLLT3, ZNF469, GDPD2, POC5, CCL25, MYBBP1A, WDR5, URB2, KIAA1671, ERLIN1, RPTOR, KTI12, SLC9A2, DOHH, GXYLT2, LSG1, NME7, CRLS1, ZNG1F, OTC, ISG20L2, NOP53, MED19, UTP15, WDR12, MED11, RIOK1, CBLB, JPH4, HSD17B10, MRPL54, UTP4, MTOR, MRPL32, LAS1L, IMPDH2, GRB2, GATB, TEAD1, ADSL, TADA2B, RNPEP, SGF29, ZNF518A, BCCIP

Column: 41467_2024_49673_MOESM2_ESM.xlsx-chemoresistance_genes-DLD1_oxaliplatin
Genes (50): LACTB2, UQCRFS1, COL28A1, SLC38A2, COMMD3, PLP2, ALDH9A1, WDR48, HUWE1, CFI, TMEM147, PPP1R3C, POFUT3, KMT2A, ABHD5, NDUFC1, SPATA7, NKRF, WDR20, ARID3A, ALG6, FECH, CITED2, GLRX5, DOT1L, EEF2K, H4C5, CDKL2, SPTBN2, COP1, ING5, CDCA8, FOXA1, NOXRED1, DYNAP, KEAP1, ADRB1, LPCAT3, SLC43A2, CASP9, VHL, MYC, ELOB, UBE2R2, TLE1, GKAP1, MAZ, VMA21, GRAPL, ATP5F1A

Column: 41467_2024_49673_MOESM2_ESM.xlsx-chemoresistance_genes-H1568_5-fluorouracil
Genes (53): TK1, CPEB1, PTGR2, OR2A25, OR1L8, PPP1R36, MTR, ZZZ3, MMACHC, CDK5R1, UGGT2, RGS17, MTRR, MBOAT7, HNRNPCL3, REG3G, RUFY3, ICOSLG, RGS10, SARM1, RAPGEFL1, TXLNA, GNAI1, CLEC4A, CYTH2, TXN2, DNAI7, USP1, FPGS, MRPS27, ZMYM4, PRMT5, GRB10, LSP1, DEPDC7, GABRA1, PRF1, PODXL, OR6X1, VIT, FBXO8, ABCD4, HMG20B, KLF14, ARFIP1, SLC46A1, KCNJ6, OR5K1, DDX59, CADM2, LONRF3, OLFML2B, SMARCC1

Column: 41467_2024_49673_MOESM2_ESM.xlsx-chemoresistance_genes-H1568_adriamycin
Genes (64): SRD5A3, OR52N4, APLP1, CNTNAP5, PRR12, SENP1, OR4F3, VPS33B, HIPK4, FHL2, EGLN2, ITGB1, PGBD1, CCP110, HTR1D, XRCC1, SPARCL1, CHAMP1, GABRG1, TM4SF4, TMEM138, GPRASP2, MED24, L3HYPDH, TEX26, NDUFAF6, CEACAM20, MED19, BICRA, SCRT2, NME9, KCNN4, PRB2, SLC17A5, MYO1H, JUP, PRMT3, ZNF155, CYP39A1, PPP1R17, FCGBP, KCNH8, UGT1A5, PACS1, TMC1, ADORA2B, KIAA0232, BBS10, GRB10, MAGT1, SMIM7, ZFP30, TLE5, PRAM1, ITSN1, SCAMP1, TTC33, CGB2, BAX, OR6C74, ZBTB47, HIVEP1, YWHAB, SERPINB4

Column: 41467_2024_49673_MOESM2_ESM.xlsx-chemoresistance_genes-H1568_docetaxel
Genes (62): AKT1S1, CSTA, DMKN, DIXDC1, NALCN, TMEM95, CTSL, TRAIP, MCF2L2, TRIP13, FSTL3, DENND6A, EFNA3, COX7B, DRAP1, TLCD4, EMC1, CEP63, LIG4, PLPPR4, TNFRSF10C, FAM13C, TMEM132E, NOM1, EEIG1, MORF4L1, PSMA4, GALNT9, GNAS, OR4C15, FOXJ2, MYO3B, MECOM, PTGR1, DNAI4, MTREX, ZNF197, MTR, CA7, RP1, ZNF675, SMC1B, SLC15A5, GIMAP4, TVP23A, EFCAB3, HAS2, DBP, DRAM2, ZDHHC3, ZNF606, CELF4, CCNJ, TSNAX, NEXN, CDK2, SP7, LONP1, NEU3, GABRR2, FKBP1A, ZDHHC17

Column: 41467_2024_49673_MOESM2_ESM.xlsx-chemoresistance_genes-H1568_paclitaxel
Genes (106): EEF1G, XRCC3, MSMO1, TGOLN2, ITGB1, ATF6B, NCAPD2, TMEM115, WDR59, ZNF569, CETN1, IQSEC3, DEGS1, LIG4, PLEK, NOP53, ZNF701, VEPH1, FTSJ3, STK24, GSTM5, TRAIP, TUBE1, DEFB107A, ZNF234, CPEB1, CYP7B1, ZNF174, TONSL, CCNC, CHRNB1, ZNF558, CATSPER1, ZW10, PELO, MED1, FGD2, TRMT10A, TPT1, LIN28B, MAGEB6, AQP3, ZDHHC15, CCDC110, TRIP13, ATAD2B, DEPDC1B, ZNF44, ATRX, EDN3, NAA25, RETSAT, MROH9, DCUN1D1, MICALL2, UBE4A, TOP3A, ERCC6L2, TUBA8, CCDC15, SLC25A40, CUL2, USP14, SRF, SMC6, ADCY10, ZNF227, TEC, ZBTB10, RSPO4, DCP1B, SMC3, ATP6V0E1, DDX53, LRRC37A3, ANK3, ERC1, ZDHHC3, XIRP2, PHLDB3, CUL3, SGCZ, TCP11, DCDC2C, OTOR, NSMCE2, MCMBP, H2AC1, MAD1L1, MYBL2, SPINK2, MAD2L1, OR12D3, CNN3, LRRC14B, EPHX1, KRTAP4-5, PIK3C2B, MMS22L, CTU1, C3AR1, CCDC82, EID2, SAMSN1, DDX59, DDRGK1

Column: 41467_2024_49673_MOESM2_ESM.xlsx-chemoresistance_genes-HCT116_5-fluorouracil
Genes (19): MEGF9, NMRK2, ZBTB35, CHPT1, NDUFB10, TBL1XR1, LMTK3, PAN3, IL6, NTN3, KIN, ODAM, EMC1, KRT71, CHSY3, IL31RA, PLEKHA7, SLC5A4, GTF2IRD1

Column: 41467_2024_49673_MOESM2_ESM.xlsx-chemoresistance_genes-HCT116_irinotecan
Genes (38): SLC22A1, GPALPP1, NDUFC2, DBX2, RMDN2, XRCC6, NAPA, ANGPT1, NONO, SPIN3, DYNC2I2, TRRAP, CFTR, HSD17B10, MC2R, PTGIR, NUTM2G, PPP1R7, OR2J2, TAS2R43, PLA2G4C, EXD3, IL23A, RPRD2, NGDN, BCAP31, CCNH, CD83, MANSC1, CSPP1, EPGN, CLEC1A, CPNE4, STAU2, UBXN8, INHBB, ADAT3, DRD2

Column: 41467_2024_49673_MOESM2_ESM.xlsx-chemoresistance_genes-HCT116_oxaliplatin
Genes (31): LAMTOR2, KIRREL1, STXBP6, KIF12, LZIC, SLC66A1, OR6C6, CDKN1A, CTNNB1, COP1, HSDL2, THRA, DENND4C, CSTB, STAR, TTLL1, ALG10B, ANKRD45, POGLUT2, ZNF175, LHPP, FZR1, NANP, CISD2, ECD, SLC1A3, AAMDC, AQP6, SLC43A2, TRIM49C, TP53

Column: 41467_2024_49673_MOESM2_ESM.xlsx-chemoresistance_genes-MCF7_5-fluorouracil
Genes (35): SULT1C3, CBLB, CPTP, UQCC5, FOXL2, YWHAE, ANKRD26, GABRA1, KCNQ3, MED19, EIF4G1, CARD6, H2AB2, RABEP2, DNAI4, VIPR2, PALS1, TGFBR2, KRTAP26-1, KLRC1, NUDCD2, SERPINB11, KLLN, SMAD5, MMAA, ALDH1A3, CCAR1, OR1N2, TRIM8, HHIP, CA5B, ZFP36L2, FBXO11, CYP3A7, EGR1

Column: 41467_2024_49673_MOESM2_ESM.xlsx-chemoresistance_genes-MCF7_cisplatin
Genes (34): LHX6, CALHM3, SSTR4, RPL22, SMC1A, SMYD2, NCS1, OR1N2, KLHL29, OR52N4, STRN3, AMN, DYTN, METAP1, MATCAP2, GRIN2B, VGF, LILRB5, TANC1, NKIRAS1, GPR158, KIF21A, MIA2, ZNF710, CCDC175, WBP4, ZNRF3, TATDN2, TRIM32, SF3B1, FYRD1, OR10T2, CATSPERD, KLHL23

Column: 41467_2024_49673_MOESM2_ESM.xlsx-chemoresistance_genes-MCF7_docetaxel
Genes (52): PKN3, ABRAXAS2, STX4, ALDH1A2, CASTOR2, TFB1M, GPT, ALCAM, CHMP1A, MED19, SQLE, RUNDC3B, GBX2, PROKR1, WDFY3, RTN4, PRR23A, FAS, OR6C65, KIF21A, TOP1, GNG8, IGSF9B, USP10, TCP11X2, COL27A1, CEP120, KRT85, UBA5, PHYH, NBPF9, NDRG2, ECPAS, ELF4, ZNF689, ALDH1A3, IKBIP, TUSC3, PPP1R12C, CHRNB4, RANBP9, SAMD15, KATNA1, ZNF250, FAM124A, PPM1B, MIS18A, TEAD4, TET2, THOC7, ALDH5A1, APOBEC3C

Column: 41467_2024_49673_MOESM2_ESM.xlsx-chemoresistance_genes-MCF7_paclitaxel
Genes (42): CMTM5, NSL1, TOP2A, USP53, RGS17, SLC22A2, TFAP2A, TAF7, CSTA, LSM5, TMC4, COBLL1, SLC35E1, OR51M1, SARDH, FOXN2, GPER1, CLEC4F, CP, CSNK1A1L, SPATS2L, CCDC18, SRRM1, TRIM47, GPATCH11, DOCK7, TIMM9, PLXND1, VSIG1, TIGD2, RMDN2, WDR47, MPP7, TADA2A, GLIPR1, GIGYF1, ZNF563, TXK, FXN, MGST2, MYO1A, TYW1

Column: 41467_2024_49673_MOESM2_ESM.xlsx-chemoresistance_genes-T47D_5-fluorouracil
Genes (22): MYRIP, MED7, LGALS12, EIF4A1, BRMS1, ADAM9, CCDC62, EIF1AD, LY9, IGHMBP2, GCM1, MR1, BCO2, ABCA1, ANKAR, CCNI, LILRB4, VN1R2, RAB5C, TCTN1, TMEM63B, SLC35A5

Column: 41467_2024_49673_MOESM2_ESM.xlsx-chemoresistance_genes-T47D_adriamycin
Genes (37): CAT, DCXR, PLSCR4, GORASP2, PSIP1, UBR2, MITD1, RGPD4, PIGF, SERPINA4, MAPK8IP3, PTCHD4, PGRMC2, CYP2D6, ZNF442, MAN1A2, BTNL8, PALMD, PPP2CA, SLC41A1, CCDC127, KASH5, ARAF, ADAMTS9, RAB4A, PSMD14, MRAS, SH3GL3, SLC9A1, PIP4P1, DHFR2, FRMD8, TTF1, GRIK3, SCAMP5, TMEM150B, ZNF813

Column: 41467_2024_49673_MOESM2_ESM.xlsx-chemoresistance_genes-T47D_cisplatin
Genes (36): PGLS, TPRN, LRTM3, RPLP1, SLC7A5, COPS7A, SEPSECS, GABPB2, TRPM3, ERICH6, ZNF614, SCGB2A1, SSX4B, XKRX, DCDC1, CCDC43, LRP2, EMC2, HEPN1, PCDHAC1, SPTA1, PGA4, CLEC4F, CFI, OR5M9, STAT3, KEAP1, MTTP, POP4, MGAT1, PNP, MTMR9, EVL, USP48, CATSPER1, ATAT1

Column: 41467_2024_49673_MOESM2_ESM.xlsx-chemoresistance_genes-T47D_docetaxel
Genes (33): ZFP69, PGM5, CD2AP, RGPD2, LATS2, PERP, APOOL, CDCA3, TUBB2B, WDR62, KCNA3, NAA16, FRMPD1, BORCS5, GPR162, BTBD7, NOVA1, KATNB1, MAPRE1, KIF18B, PABPC1L2B, KIFC1, CFAP210, PTAFR, KATNBL1, PTTG1IP, CCR10, BAG2, SEC63, VAX1, LGI1, KATNA1, CCDC22

Column: 41467_2024_49673_MOESM2_ESM.xlsx-chemoresistance_genes-T47D_paclitaxel
Genes (81): KIF2B, ZBTB14, OR1E1, CEACAM5, OR1L3, OR5K4, GGCX, GOSR2, SAFB2, RHBDL2, TAS2R42, TRMT10A, CCDC152, CORO2B, CDKN2B, CLEC6A, RNF138, OAZ2, LRRIQ3, CAB39, FAM13A, LAX1, ZNF823, ABCD3, ZNF790, IRF9, KCNK17, PTCH2, IFNAR1, HMGXB4, METTL6, WNT7A, CHRNB4, CLEC2D, PPP1R15A, CLCN1, CCDC136, ZCRB1, MRC1, MAP4K4, KATNBL1, TMEM164, CTSV, NECTIN2, RAB5C, SLC2A5, PEX13, RETNLB, HSD17B13, TRPV6, QSER1, UPK1B, KRTAP17-1, TBC1D14, ROS1, KIFC1, AIF1, PRSS23, XPO7, NR2E1, MTX3, PTGER3, AHCYL1, PSME2, RNF168, SPINK13, OR8K1, ASPN, TARP, PON2, PRLR, CHSY1, MAGOHB, ARL13B, CERS6, ACOT13, FOXP1, CCL24, ACR, RMDN2, XKR4

Column: 41467_2024_49673_MOESM2_ESM.xlsx-chemosensitizer_genes-A549_5-fluorouracil
Genes (32): NARS1, FGF3, PGBD2, DDX23, SSU72, SRPRA, NXF2, RNGTT, ZNF37A, AQP6, SEC61A2, YARS1, SEPSECS, PSTK, TBC1D17, DDB1, RBM39, RFESD, ICAM1, TTYH1, VPS13D, PI4KA, ZNF436, YRDC, GPKOW, VPS28, PHIP, ALG11, PLRG1, GPRASP3, SBDS, HAP1

Column: 41467_2024_49673_MOESM2_ESM.xlsx-chemosensitizer_genes-A549_adriamycin
Genes (39): VPS13D, HERPUD1, POLR2C, GPN3, DAD1, ZNF407, RNGTT, ERN2, RUVBL1, AFG2A, DDOST, GPKOW, BCL2L1, ABCC1, YRDC, PRMT1, OR2S2, OSGEP, SBDS, DHDDS, PDPK1, MROH8, SRP14, GGPS1, NIBAN1, RHPN2, PCBP1, H3C4, KLF5, DHX38, NOB1, VPS28, CCT7, TDP2, AP1G2, DPAGT1, OSBP, BHMT2, RPL17

Column: 41467_2024_49673_MOESM2_ESM.xlsx-chemosensitizer_genes-A549_cisplatin
Genes (41): SON, KARS1, CIAO3, DHX15, RBM8A, KPNB1, GPN3, VPS13D, RNGTT, DHDDS, ZNF407, PSTK, DARS1, ZNF10, PCMT1, KIN, PPCDC, HSPA5, LUZP2, ERCC5, PIP4K2C, YRDC, BCL2L1, PSMC5, ZPR1, SBDS, AFG2A, VPS28, TSR2, PSMA7, GPKOW, KMT2D, SLC37A4, PSMD2, DDB1, IARS1, ALG1, CBR4, RTF1, SMIM15, FRYL

Column: 41467_2024_49673_MOESM2_ESM.xlsx-chemosensitizer_genes-A549_docetaxel
Genes (37): RNGTT, EIF5B, PREB, GPKOW, ZSCAN5A, BTN3A3, SRPRA, YRDC, ATP5F1B, TMEM258, LY9, SSRP1, EIF5, VPS13D, SEPHS2, YARS1, DOLK, DDX23, RARS1, SEPSECS, PHB2, TRAPPC4, CLTC, PSTK, MT1M, IFI30, DDX47, RCSD1, BCL2L1, PDCD7, MYO1G, KMT2D, VPS28, DHDDS, SNAPC2, HAP1, IK

Column: 41467_2024_49673_MOESM2_ESM.xlsx-chemosensitizer_genes-A549_paclitaxel
Genes (182): PSMA7, PSMB1, CAMTA2, SNRPF, ARCN1, NBPF15, MBD3L2, SLTM, CCT2, ACTB, EFTUD2, HSPA5, EIF6, NKX3-2, LSG1, ZC3H13, DNAJA3, PSMA5, ZSCAN31, TRAPPC5, RNGTT, PSMD14, KMT5B, RUVBL1, AASDHPPT, TENM2, CENPC, LYSMD1, H3C11, PSMD2, ATP5F1C, NIBAN1, ZNF407, MFN2, NPIPA3, SPCS2, PREB, NFS1, PCBP1, DOLK, U2AF1, DPAGT1, GMPPB, EIF2B1, SEPTIN3, HCFC1, OSBP, SEPSECS, THG1L, RNF113A, LSM2, EXOSC4, CDKN2AIP, CARS1, INTS4, FBXO3, GINS2, RASSF7, GUK1, RPS3A, TSG101, VPS16, BCL2L1, RBM8A, PLD6, SULT6B1, SSU72, EIF5, UFD1, VMP1, EVX1, DHX15, ABCD3, VARS1, NHLH1, NDC80, NID2, GRB2, USP17L22, VANGL2, TARS1, YRDC, DHDDS, SNRPE, TIMM44, GTF2B, EIF3G, DDX46, RANGAP1, RPL9, VPS13D, RTF1, PLGLB2, FARSA, RARS1, POLR3F, PPEF2, GPN2, MAD2L1, MTOR, BUB1B, NUTF2, WARS1, TSLIG1, HMGCS1, SELENOF, NUS1, GPKOW, SMARCA5, EIF2S3, CCT7, SEPHS2, NDE1, ETF1, PSMC6, PCYT1A, POLR3B, PSTK, SHANK1, KPNB1, PRPF38A, IGBP1, LBH, YARS1, NXPH4, SLFN12L, USP5, PLRG1, SSX5, CCT6A, EIF4A3, HSPD1, POLR1C, PRPF19, ALG1, RRM2, LARP6, TFIP11, DDX47, RNPC3, ERCC3, SNAPC2, CEBPB, DHX16, GTF2E2, RHOBTB2, LETMD1, RABGGTB, PSMA2, ZPR1, SCFD1, PMPCB, PPP3CA, VPS28, NOL9, TICAM1, TOP1, SRP72, ECD, ISOC1, ATP6V1B2, SLX4IP, LRPPRC, TBC1D3, GP6, NCAPD2, TBC1D3C, EPGN, PPIAL4C, PSMB3, DDX23, ATP6V0D1, EIF2B5, MAP2K6, MCM3AP, RFT1, LONP1, MDFIC, CDK12, TTC23, FGFR1, RPAP1

Column: 41467_2024_49673_MOESM2_ESM.xlsx-chemosensitizer_genes-DLD1_5-fluorouracil
Genes (19): UBE2I, CDH1, SRRT, DHX16, ZNHIT1, DACT3, EML2, TUT1, POLR2C, ATP6V0C, CHEK1, ARVCF, SFPQ, GLIS1, PSMB4, OTOA, MACROD1, DGCR8, GAS2L1

Column: 41467_2024_49673_MOESM2_ESM.xlsx-chemosensitizer_genes-DLD1_irinotecan
Genes (54): PLAAT4, GRIA4, UTF1, TPP2, TOMM20L, EEPD1, SHISA7, ZFP36L2, ZNF682, TESK2, CDK5RAP3, TBXT, LGALS12, CDH1, UBL4B, RBMY1E, DMTF1, WNT6, KCNC1, PAK5, SMOC2, DBI, TRPC7, LHFPL1, SOX7, INSIG1, AGPAT2, TRABD, DEFB104B, MTFP1, LRRC8B, PLEKHO2, CTXN3, TMEM125, CHD8, DUSP3, UBE2B, CD83, IL10RB, ANK1, MARVELD2, GPC1, CBX8, CMC4, PNOC, MICB, XPR1, EFEMP2, HIP1, KLF13, MFSD6L, TEX28, METTL22, RGS3

Column: 41467_2024_49673_MOESM2_ESM.xlsx-chemosensitizer_genes-DLD1_oxaliplatin
Genes (31): CSNK2A2, USP7, ERCC6, STX5, XPA, INTS11, PRPF19, HSPA5, CCNF, PRAG1, KIN, RTEL1, ERCC4, ERCC8, WHR1, MAD2L2, PSMB4, ZNF335, PLD4, EFTUD2, SF3A1, CLP1, TMEM119, ERCC5, BCL2L1, HMGCS1, NUP62, CLEC18B, ERCC1, ATP6V0C, GTF2H5

Column: 41467_2024_49673_MOESM2_ESM.xlsx-chemosensitizer_genes-H1568_5-fluorouracil
Genes (34): FIBP, U2AF1, H3-5, DDX3X, TFF3, ACRBP, CHTF18, PKMYT1, TAB3, OR8J3, TIPE2, BCL2L1, SKP1, OR5A1, ARL8A, GOLGA8J, KLF4, ORAI2, SPSB2, PTPRK, EIF2S2, CDK11A, GPN3, GTPBP2, ETV4, IGBP1, GLRA1, KLF17, ZNF652, LTO1, ANKS3, ERLIN1, AIFM3, OTUD5

Column: 41467_2024_49673_MOESM2_ESM.xlsx-chemosensitizer_genes-H1568_adriamycin
Genes (57): MYL12B, NUP153, NDUFS1, LOX, KRTAP4-12, HSPA5, CD79B, NUDT2, PRPF6, RPL17, MARCHF5, CCT7, PRELID1, H4C16, ATP6V0C, NUTM2B, RPL19, CDK11A, SLC35A4, KRTAP2-1, PSMA3, RBM17, EIF4A3, CHERP, ANAPC2, CTAG1A, HARS1, PMPCB, U2AF1, DHX15, YKT6, SNRPD3, BCL2L1, OSBPL10, KAT8, KRTAP10-10, DEFB104B, FAM78B, XAB2, ZNF136, OTUD5, GPN3, COX4I2, IL6ST, UXT, RALYL, E4F1, FAM50A, ZPR1, DUT, PLXNB2, NSF, ZNF407, SLC22A15, DDX3X, PRPF8, SHLD2

Column: 41467_2024_49673_MOESM2_ESM.xlsx-chemosensitizer_genes-H1568_docetaxel
Genes (38): C1S, BRINP2, ARID4A, BCAS2, TFIP11, NDUFA10, OR5D14, SLC13A3, NUMB, HRH4, FHL3, TPM3, CAMK2G, CRISP1, CC2D2A, EMD, PAPOLA, WWP2, KLF1, FAM229B, SERPINE3, OXCT2, PLCXD2, RENBP, ZDHHC24, SULT1C2, SMIM2, ZBTB41, RTKN2, HBS1L, IL36R, TMC2, CPSF1, ADAMTS2, SPO11, GLMN, STEAP1B, COPA

Column: 41467_2024_49673_MOESM2_ESM.xlsx-chemosensitizer_genes-H1568_paclitaxel
Genes (113): SNRNP200, TMEM41B, PSMB1, DPPA3, EIF2S2, GTF2B, COPB1, HSPA5, SEC24C, OR2G6, EIF2B5, TSPAN14, CALM2, DYNLRB2, FLVCR2, EIF4A3, CNTNAP1, GDF10, KARS1, DDX23, ABCF1, BGN, SLC35A1, FRA10AC1, ATP6V0C, PRPF6, ZC3H12C, HARS1, PRPF40A, THOC3, GLRA3, PSMD1, BST1, ARFRP1, DYNC1LI2, NPRL2, BBOF1, POLR2A, NPLOC4, SRSF2, EIF2S3, RNPC3, GPN3, CHRNA10, PPIAL4A, RAB5C, FAM177B, LRP12, TPM3, RPUSD1, EEF2, COPS4, TTF2, PSMD7, STK17B, RTF1, EFTUD2, C2, BRF2, GAD2, DDX41, H2BC14, ABCB7, GTSF1L, OGT, PRPF4, EPSTI1, ZFYVE1, HSPE1, ATP1A1, RRM1, ECD, YARS1, CAAP1, SNRPD1, VPS28, CA2, SFXN1, NDC80, ZNF780A, PTS, FRMPD3, COPS5, KPNB1, ELF1, ITPKB, CARS1, SP100, ELF2, IRAG2, IFITM5, HNRNPK, CNOT4, SERF2, TOMM70, STAT5B, SLC38A5, UBE2T, EPC1, EDDM3A, DNAAF10, NFS1, VARS1, DHX38, SPINT1, SSTR5, U2AF1, GRAPL, GPKOW, LOX, GUCA1B, CXXC1, FAM221B

Column: 41467_2024_49673_MOESM2_ESM.xlsx-chemosensitizer_genes-HCT116_5-fluorouracil
Genes (92): DLL4, OR52H1, VCX2, H4C6, IL17D, HAGHL, TIMM17B, TUBA3D, GAGE2A, KIR2DL3, TAT, CSNK1G2, VCX3B, CGB1, TSR3, MT1H, KRTAP4-7, FOXF2, KRTAP13-3, NOXA1, DOK2, GATA2, LRRC55, SIX2, CRYZ, GPS2, OXT, ZXDC, CD14, DLGAP3, ABHD8, GSTT2, PLPP2, KRTAP2-1, GRPR, KRTAP12-2, SYNGR2, KRTAP2-2, KCNK1, OBSL1, CTDSP1, HAPLN4, PAGE5, ALOX12, RIMS4, HRK, RNF114, PUSL1, ARFIP2, IRX6, NRTN, TMEM160, NATD1, LRRC3, TMEM265, SOX11, UBE2QL1, OTUD6A, TCF19, HES6, OBP2B, RLBP1, GATA5, CLIC6, COMTD1, RP9, ANGPTL6, SOX3, ALPI, SLC29A4, HSBP1, ALKAL2, SMIM1, MYO16, RHOQ, ATRAID, SPRR1A, SMR3B, LY6E, ZNF697, NRARP, PPP1R12C, MTCL3, ZNF718, FGF3, CPAMD8, SOWAHD, NSUN5, EVA1A, BTBD2, PTGDR2, PEX11G

Column: 41467_2024_49673_MOESM2_ESM.xlsx-chemosensitizer_genes-HCT116_irinotecan
Genes (62): NXNL1, CCL4L1, STK16, CCNO, RAB33A, SMPD4, CALY, LY6G6D, OGFOD2, AQP7, TENT5C, RPL26, ILDR2, GAGE2A, SLC35A4, GUCA1A, CT47A11, PLCG2, ATP6V1G2, SCRT1, KBTBD11, NOTCH1, HAS1, PRDX3, HTRA3, CSF2, DCAF8L1, PRKRA, OR2T35, GALNT9, CSRP3, TBC1D26, LAPTM4B, TMEM187, IRX6, WNK2, HAGHL, POTEI, PDCL3, UBE2W, TSR3, NTSR1, KIF25, PDGFA, NATD1, NRARP, MYO16, GSDME, SEMA3E, TSSK2, SLC16A8, CRYBB2, RHOQ, CSH1, BMP8B, SATL1, KRTAP10-1, PNPLA6, TMEM98, SNTG2, OBP2B, KRTAP2-1

Column: 41467_2024_49673_MOESM2_ESM.xlsx-chemosensitizer_genes-HCT116_oxaliplatin
Genes (41): RAMP1, LSM3, GGT7, TOR4A, FAM78B, DEFB132, SOWAHD, HR, DNAAF19, NTHL1, SULT1A2, ZNF324, SLC16A8, PREX1, TSR3, SYT9, CD37, ACIN1, NEFM, KRTAP1-3, PLCG2, OLIG2, SMIM1, VSTM2L, VCX3A, COPS7A, CREB3L3, MPST, KRT84, OR13J1, RIMBP3C, RPUSD1, IL34, TMEM53, FGF14, FEZF2, MAP7D1, HLA-DQA2, PRR20C, UBE2F, LRG1

Column: 41467_2024_49673_MOESM2_ESM.xlsx-chemosensitizer_genes-MCF7_5-fluorouracil
Genes (40): CAD, CDK12, COPG1, PPIAL4E, DIO2, SBDS, TMEM65, NOL11, MED13, KANSL2, RPL8, ZNF100, SOD2, MAK16, DCLRE1B, HSPA5, RNPC3, YARS1, FOXA1, EEF1B2, RBM27, PSMB10, CERS1, SYVN1, TMEM41B, ATP6V0D1, ZHX1, USP17L12, RNGTT, MTOR, RPL27, GAGE12D, TMEM126A, LCE1A, GPKOW, SYCE1L, H2AC19, NKAP, BCL2L1, B4GALNT2

Column: 41467_2024_49673_MOESM2_ESM.xlsx-chemosensitizer_genes-MCF7_cisplatin
Genes (25): TPRG1L, CD226, RNPC3, COX8A, IST1, ALDOC, H1-1, EPHB6, PSMB1, HSPA5, RIN1, TMEM41B, OPRPN, POLR2L, RPL27, PIGS, SV2C, CADM4, NOL11, ERICH1, LRRC25, CCNA2, KANSL3, CSHL1, TMED2

Column: 41467_2024_49673_MOESM2_ESM.xlsx-chemosensitizer_genes-MCF7_docetaxel
Genes (35): EXOC2, OR2J2, CDK12, ANKRD31, OTULINL, WDR44, VSTM2L, TAF5L, ZNF473, POLK, MMADHC, NEUROD1, SAV1, PROZ, CFAP210, IMPA1, SSBP4, NXF1, ISOC1, NPHP3, CPQ, STAMBPL1, SLC5A12, TMEM106A, RB1, MTRF1, CREM, PRPS1, HEXIM1, ARG2, VPS37C, SATL1, PI4KA, CELF6, DDX18

Column: 41467_2024_49673_MOESM2_ESM.xlsx-chemosensitizer_genes-MCF7_paclitaxel
Genes (106): ROCK1, CTXN3, GPBAR1, ICE1, TRIM13, UBTF, OR4C15, USP33, MCM8, TBX2, ZNF830, KTI12, RAP1A, ADGRB2, TPSD1, NDUFS8, IZUMO4, MNS1, CSH1, CHST4, CDK2AP2, TRIM64C, MPP3, POLR3H, ARFGEF2, SMN1, RARS2, SUPT6H, E2F1, PDCD7, NEIL1, CRLS1, BBIP1, SF3A3, XPO1, POLRMT, TRIM49B, CNOT2, AGMAT, OR52M1, CALCR, LUC7L3, MINDY1, THBD, PNMA8B, ADD2, MCRIP2, RFT1, TMEM35A, PABIR2, PTAR1, NUP155, HSPE1, RNPC3, GPN2, CLTC, RPL23A, SNRPA1, YRDC, SRBD1, GORASP2, TAF11, TMED10, RNF113A, UBE2V2, ARCN1, HSPA8, H3C13, COPS3, RPS2, POLR2L, RAN, ZNF235, COG1, AKAP6, ATP8B4, CPT1A, BCAS1, PSMB6, YY1, TIPE3, MFSD11, BCL2L1, PARP1, ACTL6A, COLGALT2, TLR10, ELP3, SIAH2, AK5, FCMR, UBC, OR5B3, FOXA1, ZNF143, SYNE3, PRPF40B, TAF1, C1S, ABRA, IPO13, MRPS30, INTS3, CD79B, SUGP1, CHMP6

Column: 41467_2024_49673_MOESM2_ESM.xlsx-chemosensitizer_genes-T47D_5-fluorouracil
Genes (26): DLEC1, RB1, BCL2L1, TSC2, KIAA2013, ETF1, LMCD1, TRIM38, RHBDL1, LDB2, USP8, OLFM4, TM4SF19, USPL1, UBL5, PREB, VIM, NPIPA7, ACAP1, ROS1, ZNF679, PRELID1, POU2F1, TSG101, CCDC85A, MORN1

Column: 41467_2024_49673_MOESM2_ESM.xlsx-chemosensitizer_genes-T47D_adriamycin
Genes (36): ASAH2, CACFD1, PGAM4, MORF4L2, MYL9, ZNF629, WIPI2, ENOPH1, TMEM190, GARIN1B, BCAS3, OTOG, TBL2, STEAP1, KBTBD2, APOC1, GPKOW, PLEKHG4B, CENPW, PLEKHA7, CRYGB, TLDC2, LIN9, MAEL, P3H1, SKIDA1, UBTD1, STYK1, LPIN3, FHIP1A, SGK2, RAD54L2, COL26A1, CYGB, OCA2, KLHDC3

Column: 41467_2024_49673_MOESM2_ESM.xlsx-chemosensitizer_genes-T47D_cisplatin
Genes (27): CDIPT, RAD18, MMS22L, GTF2H5, PKD1L1, ATP6V1A, ARL15, ITSN1, LTV1, ATP2B4, SUGP1, BANK1, REV3L, PSMA3, POLD3, SDHA, WDR7, KIF11, NUP160, HNRNPM, ZNF880, CEP112, TBCD, SLC9C1, RFWD3, HSD3B2, UBE2A

Column: 41467_2024_49673_MOESM2_ESM.xlsx-chemosensitizer_genes-T47D_docetaxel
Genes (34): RAB35, GPC2, GJA5, CFAP46, ALDH4A1, DRD4, NHERF2, FBLN2, TCF25, FBXW5, NTSR2, GLTPD2, RBP2, IDUA, EIF1B, CPEB4, BLID, ZNHIT1, NRIP2, LRP3, TMEM11, H6PD, TAFA1, HTRA1, NKX1-1, RBM15, AMDHD2, RPL39L, CYB561D2, RAMP2, CLPP, PPP1R2, AQP11, FNTB

Column: 41467_2024_49673_MOESM2_ESM.xlsx-chemosensitizer_genes-T47D_paclitaxel
Genes (183): CHRNA4, EIF3B, NDUFAB1, CDK5RAP2, RAB11FIP1, NUBP2, POLR3K, NAPEPLD, VAT1L, TGS1, RPL21, XRCC3, PCDHGA4, PTPRQ, SMARCB1, CMPK1, DPEP1, VPS4A, HNRNPK, FARSA, MTG1, DHPS, ODAD3, IARS1, CDK12, CGB8, CSNK1A1, UQCRC1, PRMT1, TEX2, SMU1, BRF2, PAFAH1B1, ALG2, CARS2, MCM5, MT1B, IGSF3, KRTAP4-12, DHX15, SNAPC2, GEMIN8, SRP9, SLC37A2, RRM2, DCTN3, RBM17, GINS2, FECH, NR3C1, FERMT1, BUD31, H2AC19, SLC12A5, CLPX, NUP62, STN1, NCBP1, DMAP1, CERCAM, CCNB1, EEF2, NUMA1, CSE1L, MED9, DGUOK, PSMB1, ATP6V0C, POLR3E, TACC3, RARS1, OAF, CLTC, WDR12, ZNF227, PAICS, PPA2, SPIDR, P2RX5, SASS6, MYRF, CLASP2, FKBPL, TFRC, VMA21, KRTAP4-6, PSMB5, TMEM163, NMNAT1, AARS2, TMED10, WDR4, GNB1, DMAC2L, PRMT5, EIF2B5, ADGRE3, MRPL39, SMN2, XRCC6, USP5, CSTF1, G6PC3, DLD, RPA1, RBM8A, NAMPT, FDXR, NCR1, METTL16, POLR2J2, ENOPH1, LRRC19, ATF1, DUSP15, DHX37, SCNM1, YARS2, INS, RNGTT, CPSF7, G3BP1, MRPL19, TBL3, NPIPA3, SEMA3G, DSTYK, NOC4L, COPG1, MRPS12, TMPRSS9, BBOF1, SOD2, COPS4, RPA3, SBDS, ZNG1B, MCM6, LARS1, VMA12, PGS1, POLR2A, METAP2, TUFM, DOLK, IBA57, CYC1, FOXA1, ATP6V1D, FARS2, AP4B1, PKNOX2, UBA3, H3-3A, F8A2, EPHB4, CNKSR3, ATP5F1B, UBA1, VMP1, PHF5A, RAN, NCSTN, PISD, VPS28, GTF2H4, TBC1D3B, ZMYND8, DHX33, KCTD15, PPIAL4E, RPL17, MVK, NAA10, PRUNE1, ACIN1, UBL5, BRCA1, GP2, PPP2CA, HIRA, OS9, CYCS

Column: 41467_2024_49673_MOESM3_ESM.xlsx-ΔSLC43A2_OR_-1_vs_sgAAVS1-Symbol
Genes (175): CDKN2C, CD55, CENPA, SNRPA, CHAC1, GSDMD, PTPDC1, PREPL, HOXC9, LEMD1, WWC2, CLK1, CDCA3, HMGB2, WNT16, TUBE1, CENPE, ARHGEF39, CORO1A, LOC102724594, CCAR1, KLF11, SLPI, HERPUD1, NDC80, GTSE1, RAB31, GDF15, TROAP, PRR22, KRT80, DUSP4, MND1, DEPDC1B, CAMK2D, TRIML2, SLC7A11, CENPF, TTK, SESN2, HMGN5, AXIN2, PIF1, PTTG1, CCNB2, ASNS, HKDC1, PRR11, TMSB15A, GRHL1, DLGAP5, CARS1, CENATAC, ADM5, LRG1, PDLIM3, JDP2, PARP9, TMT1A, KIF4A, IFI6, CALB2, UBE2C, GNAL, ARHGAP33, PDE2A, ZBED2, BCAR3, LEPR, DOK3, SLC5A3, CLMN, LAG3, CPA4, REPS2, TMEM200B, HOXB5, KLF4, MRPL23, IFITM1, SPACA6, HRK, LRATD2, NT5E, COL17A1, NAP1L4, ATF6, AURKA, MUC12, NKD2, SERPINE1, ERCC6L, ZMAT3, PSAT1, HNRNPA2B1, SPAG5, CDC20, CALU, NIBAN1, LAMB3, AREG, SERPINA5, SPTSSB, NUDT1, MTHFD2, CR2, CDKN3, KIF18A, SLC6A9, TRIB3, NUF2, GALNT5, HNRNPA1L2, HMMR, FTH1, LAMC2, AARS1, APOL6, GCNT3, GAL3ST1, TK1, CLDN7, CENPW, PTPRM, SPC24, CLK4, BIRC5, MEF2C, SLC7A1, TUBA1A, PCK2, NUPR1, MKI67, WNT7B, TACSTD2, CDKN1A, KIF20A, MXD1, LURAP1L, TACC3, ERRFI1, TMEM200A, STC2, KLF9, NDRG1, WARS1, HSPG2, STMN1, NRGN, PPARA, HJURP, PCLAF, KIF21B, ATOH8, TCP11L2, MEX3B, ADSS1, RGS16, WNT9A, LIPG, ZNF428, AURKB, ULBP2, PLAUR, ARRDC4, ZNF708, DDIT4, DHRS2, CCNB1, PAQR5, GJB2, SUSD2, FUT3, SLC1A4, GCOM1
